Paper: PMC3561060
Gene lists read by software from the paper's tables and supplementary files (Rummagene). Names were converted to human gene symbols, whatever the organism studied; row order is not kept.

Column: pgen.1003087.s001.xlsx-SNPS_ACROSS_STUDIES_2ormore-GENE
Caption: (MEC) to 3,363 (WHI). Study sites also had differing numbers of genotyped SNPs, and **Table S1**  The list of all SNPs available for two or more sites in this study, arranged by previously associated phenotypes.(XLSX)  Click here for additional data file
Genes (46): ABCA1, ABCG2, ABCG8, ADAMTS9, ANGPTL3, ANGPTL4, APOB, APOE, CDKAL1, CETP, FTO, GALNT2, GNPDA2, HHEX, HMGCR, HNF1A, HNF4A, IGF2BP2, IL6, IL6R, JAZF1, KCNJ11, KCNQ1, KCTD15, LCAT, LDLR, LIPC, LIPG, LPL, MAFB, MC4R, MTCH2, MYH9, NEGR1, NOTCH2, PCSK9, PLTP, PPARG, SH2B1, SLC2A9, SLC30A8, TCF7L2, THADA, TMEM18, TTC39B, WFS1

Column: pgen.1003087.s004.xlsx-Fixed_Table_KnownResults_PAGEPa-GENE
Caption: the 111 significant PheWAS associations identified, 52 PheWAS results replicated previously published genotype-phenotype associations (**Table S4**)  The 52 PheWAS results that replicated previously published genotype-phenotype associations.(XLSX)  Click here for additional data file
Genes (15): ABCG2, APOB, CETP, FTO, HHEX, HMGCR, IGF2BP2, LCAT, LDLR, LIPC, LIPG, LPL, MC4R, PCSK9, TCF7L2
